Paper: PMC11114113
Source: Rummagene, which extracts columns of genes from supplementary tables. Genes are given as human symbols even where the study used another organism, and not in the table's order.

Column: peerj-12-17384-s003.xlsx-Sheet2-sizeclass
Genes (6): BAG6 MSH5 CLIC1 GPANK1 C6orf47 PRB3
